Source: Rummagene, which extracts columns of genes from supplementary tables. Genes are given as human symbols even where the study used another organism, and not in the table's order.

Genes (18): RPS16, RPS15, FAU, RPS27, RPS5, PSMD1, RPS18, RPS26, RPS29, RPS13, RPS17, RPS28, RPS25, RPS19, RPS21, RPS20, RPS24, RPS23
Column: main.nxml-Table_1-SAMPLE_NUMBER; mmc1.docx-1-Sample_number

Paper: PMC12149595
